Paper: PMC11238256
Gene lists read by software from the paper's tables and supplementary files (Rummagene). Names were converted to human gene symbols, whatever the organism studied; row order is not kept.

Column: mmc4.xlsx-RS-Fs-Gene_Name
Genes (496): NUDCD3 RNPC3 OR5J2 MYO1A DNHD1 CCDC40 NOTCH2 ENTREP1 SLCO2B1 SIRAL2 TPBGL CDC42EP3 SPTBN5 SETD1B NPIPB5 KIAA1755 MOCS1 CACNA1A ABTB2 HFM1 ZFHX4 MUC3A DDIAS FOXD4L6 ZBTB45 CEP290 TMEM63B OTUD7A AGRN XKR9 RAPSN COL4A2 AKAP1 GNPTAB RGS3 ADGRE1 CTNND2 SLC6A18 ZIM2 C9orf85 C12orf75 NPIPB11 SLC49A4 BICDL1 C1QL2 TPD52L3 AMZ1 DNALI1 PCDHA12 SEPTIN7 CELSR1 URB1 HTRA4 RIPK4 PHF21B LY9 ANKRD36 BEND3 MITD1 DGKQ OR4F21 RAD23B CARS1 SMARCB1 NUP210 RGS11 IFT140 ANKRD18B HELQ SHLD2 CFAP47 TYW1 MLIP ADAMTSL5 MUC21 MAP1S SIDT2 EPB41L3 FGFR3 CEP126 KLHL23 TXNL1 TTC21A RIOK3 NBPF11 GRK3 KPRP RFPL4AL1 NPIPB3 YBX1 TXNDC15 MYO15B TRPV3 STK31 MUC4 DBN1 SPAG17 POTEI MUC15 COL1A2 UVSSA SALL3 ABCA8 GGTLC3 PDE4DIP NBPF8 TVP23C SLC25A19 CCDC88A NOP2 PRR14L ANGEL1 NYNRIN SIRPA CLK2 HCN3 CDSN SPATA31A1 CCDC154 GOLGA8M SCARF2 ITGA7 PLCZ1 HYDIN PP2D1 ENTPD3 KARS1 CCDC146 ZNF429 PLEKHA8 RBM15B TNRC18 ALX4 ADAM29 SCN7A JCAD PRKDC TMEM145 SMCO2 GOLGA8N FAM217A PER3 NBPF20 GIGYF2 HDAC10 FOXD4L5 AKR1E2 DNMT3B USP20 WDR64 GRM6 CLYBL KAT8 ZFPM1 IER5 RYR3 TNK2 EMILIN2 CLCNKA TMEM259 GRID2IP ESRRA ANKLE1 TMEM181 HNRNPL NBPF12 ATP8B3 PALM3 OR5F1 THSD4 SCNN1D POLR2J3 FPGT-TNNI3K RP2 MUC20 MICAL1 DUS1L RGS6 ZNG1F ITGB5 ANKRD52 ATF4 RYK RNF214 MRPL17 LAMC1 TMEM200C MEP1B MISP ZNF217 NAPSA GOLGA8G PABPC3 CATSPERT ADGRF1 NDUFAF5 CYP4Z1 FAM149B1 HIRA ACE SUSD2 BEND7 POLR2C RNFT2 CHRNA6 CTAGE8 NCKIPSD ZNF737 OR6C70 FAM8A1 GOLGA8K IRX6 MUC12 CARHSP1 ZSCAN32 SLFN11 APOE GOLGA8F GOLGA8H PLA2G7 DMKN MMP25 ACSL5 FAM47E ERMP1 PPP1R13B PLEKHG4B FBXO11 FSIP2 HLA-DRB5 HEPHL1 CCKBR PCLO NUTM2D NACAD SIX5 OR4K14 C8A TRPC4AP TENM2 FIGN KCNH3 GOLGA6L2 SCAND3 ZFYVE16 THNSL2 TINAG NPIPB15 C4B COL4A4 MAP1B TRIM74 ABCA12 TRIM64B SHARPIN GALNT18 CCDC170 ASAH2B ZNF594 METRN COMTD1 PCDHB14 ZIC5 POLR2L KRTAP5-10 UTP18 NPIPB4 ANKRD36C SFPQ PRKCQ SRSF4 NKD2 IGSF11 SLC12A3 FNDC1 RGPD8 CR2 CDAN1 SH2D5 MANEAL LILRB1 PALS1 CPPED1 IGDCC4 ADAM15 ANXA5 VPS13B DHX30 ANKRD60 PARL AGER GSTT2 VRK2 AFAP1L2 ZNF799 DUOX2 MIA2 HUWE1 CD1A NSUN5 TRPM1 RCVRN APOL2 ZNF662 GOLGA6L4 CAPN3 RASGRP4 PITRM1 KCNK6 PKD2L1 AGAP3 MYBBP1A AK2 NUTM2F COL23A1 ATL3 GOLGA8T CADPS PTPN18 TOP1MT SLC39A5 MLEC SEMA3G ZNF839 ZAN TOMM7 ENGASE SLITRK3 CABP1 ARHGAP23 TBX4 POGZ PUS10 ARHGEF40 BPIFB4 TRIM15 ASAP2 COL12A1 ASPG ZDHHC11B NBPF10 VWA7 MEGF8 PCSK5 FCSK TERB2 UBXN11 ADAMTS3 TBL3 SERPINE2 BRD10 PLCG2 TRIM50 INVS EVI5 ATP6V1H POTEG SAMD11 PATZ1 HELZ2 MYRFL SYTL2 R3HCC1L MED23 ICOSLG TACC3 MUC19 GOLGA8R GOLGA6L10 PRSS53 RRBP1 FER1L6 UGGT2 MAP3K21 REG3A KIAA0040 CTNNA3 RNF150 CFAP210 OPTC RP1L1 MGAT3 HLA-DRB1 USP1 ROR1 NBPF9 RHPN2 C17orf100 GALNT17 SEC14L5 REXO1 OR5H1 FRAS1 PLEC ZSCAN2 OR4X1 PTPRU SPAG11A KRTAP10-4 HSPA2 KIF4B PSRC1 DACH2 TRPM6 IFT27 VPS11 USP4 PABPC1 PITPNM1 CCDC181 DNAH10 SMPDL3B IRF2BPL ELAVL3 KCNH8 NLRC3 CRIPT USP17L11 TBX6 NID1 SEC31A ADAMTS1 KRT80 MND1 HLA-DQB2 POTEJ COL24A1 CLCNKB NPIPA5 TAOK2 ZKSCAN8 RAVER1 MPP7 OR2T7 HP1BP3 MAP1A DISP3 OR6B1 SORCS2 ERV3-1 TRIP10 HNF1A DMTF1 RDH12 ALDH8A1 FZD7 OR2T29 GOLGB1 ATOH8 FANCI SEPTIN3 NPIPA2 MLLT1 MAP4 TTK GSE1 ZC2HC1A RET AQP12A CMTM5 SSBP4 PRDM6 PTGER2 FAAH2 HIVEP3 GSDMA BPGM NACC2 H3-5 MKKS DNAH11 TBC1D1 PTPRK NRXN2 GPRIN2 LSAMP AP4E1 LOC102724197 UTF1 MYH2 VWF EPG5 OTOG LRP10 RBMS1 UTRN EMC7 LTBP4 MRI1 ARSD ARMC9 KDM7A ZNF77 FLYWCH1 IGFALS HOXC12

Column: mmc4.xlsx-RS-Fs-Gene_ID
Genes (482): SCARF2 CRIPT COMTD1 COL4A4 FBXO11 DNMT3B SETD1B SMARCB1 NBPF20 AKAP1 MLEC TMEM145 ADGRE1 HYDIN SLC39A5 PATZ1 MUC3A FNDC1 SMIM34 GOLGA8R TRIM64B TRPM6 CATSPERT MYH2 UGGT2 DDIAS CCDC170 MUC15 CADPS KRTAP5-10 TXNL1 COL24A1 RCVRN OTOG UTP18 SEC31A MGAT3 DBN1 PALS1 FANCI CLCNKA ARMC9 AK2 PCDHA12 IGDCC4 AP4E1 SH2D5 ZFHX4 ZNF662 BEND3 NPIPB5 BPGM DUS1L NOP2 THSD4 C1QL2 APOL2 SORCS2 MEP1B TRPV3 PRKCQ PKD2L1 DNAH10 BICDL1 TBC1D1 CD1A GOLGA8M GOLGA6L2 TMEM181 RRBP1 IFT27 RYK CARS1 SARS1 SFPQ SMPDL3B RFPL4AL1 FZD7 CYP4Z1 ROR1 PALM3 UTRN PRDM6 APOE GOLGA8G PPP1R13B GOLGA8T IRF2BPL SCAND3 ANKRD60 R3HCC1L PHF21B RGPD8 ENTPD3 HFM1 SIDT2 OR5F1 TERB2 LILRB1 PER3 SIRAL2 NUTM2D FCSK FER1L6 GRK3 INVS RIOK3 NRXN2 DNALI1 TTC21A FSIP2 SHLD2 REXO1 OR5J2 RET CLK2 MAP1S GOLGB1 MMP25 KRT80 HP1BP3 MAP1B PABPC3 UTF1 ZFPM1 KRTAP10-4 GOLGA8F NYNRIN CLYBL GRID2IP RBMS1 CCDC146 RGS3 FAM217A CCDC181 MUC21 AMZ1 YBX1 BRD10 URB1 CTNND2 OR4F21 ESRRA PCLO ADAM15 GOLGA6L4 TACC3 ASAP2 MITD1 EVI5 SLC12A3 RNPC3 MAP3K21 ACSL5 HELQ ANXA5 PSRC1 FLYWCH1 TINAG RAVER1 CTNNA3 ARSD CEP126 HEPHL1 CDSN CCDC88A NKD2 HLA-DRB5 SAMD11 ZNF217 TPD52L3 MEGF8 TRIM50 LAMC1 MND1 ZSCAN32 DNAH11 USP17L11 ZNF737 RAPSN GSTT2 RHPN2 VRK2 HNF1A SCN7A VPS11 AQP12A TMEM200C PLEKHG4B COL4A2 ZNF799 ABTB2 ACE RP1L1 MKKS RYR3 TNRC18 MYO1A SPTBN5 TRPC4AP MYRFL FOXD4L5 AGER HLA-DRB1 H3-5 KIF4B DISP3 SPAG17 EPG5 HTRA4 NUDCD3 IGFALS ABCA8 SYTL2 GALNT18 ALX4 ADGRF1 TRIM74 MEIOSIN XKR9 DACH2 LY9 CFAP210 GSDMA EMC7 TBL3 PRSS53 PCSK5 GRM6 FGFR3 TNK2 MYO15B IGSF11 NOTCH2 NACAD FAAH2 ADAMTS3 CABP1 ANGEL1 CCDC40 RGS11 TYW1 METRN PTPRK RASGRP4 NDUFAF5 KAT8 POTEM LTBP4 RNFT2 C4B LRP10 SSBP4 NID1 ARHGEF40 PARL MYBBP1A PTGER2 SEMA3G ERMP1 NPIPB12 MICAL1 ENTREP1 TPBGL MLIP CCKBR ZAN KARS1 DHX30 MOCS1 IFT140 ATP8B3 ZBTB45 SLCO2B1 MANEAL UBXN11 SLC6A18 SMCO2 C12orf75 PLEC RP2 HCN3 TRIM15 PTPN18 PDE4DIP SEPTIN7 TOMM7 TXNDC15 CLCNKB IRX6 FAM47E MAP4 ZIC5 ADAMTS1 REG3A RNF214 TRIP10 ITGA7 ALDH8A1 THNSL2 ITGB5 ATP6V1H SEPTIN3 ZKSCAN8 EPB41L3 OR5H1 ERV3-1 ADAMTSL5 TOP1MT GSE1 FAM8A1 MAP1A GOLGA8K HSPA2 KCNH3 GOLGA8H WDR64 ANKLE1 GIGYF2 ABCA12 NLRC3 CARHSP1 ANKRD18B ADAM29 PABPC1 TENM2 FRAS1 TMEM259 SALL3 ZNF77 PTPRU RNF150 FIGN ENGASE GNPTAB GALNT17 KCNH8 CAPN3 MISP SPAG11A POLR2C SLFN11 COL12A1 CHRNA6 SLITRK3 COL23A1 RIPK4 ZC2HC1A NPIPB15 SRSF4 TRPM1 JCAD ANKRD52 USP4 BEND7 CDC42EP3 HELZ2 NPIPB4 HUWE1 OR2T29 CDAN1 MUC4 OR2T7 SHARPIN UVSSA CMTM5 NPIPA2 NSUN5 PRKDC PLEKHA8 PITRM1 DNHD1 NUP210 TTK MRPL17 NUTM2F NPIPB2 OR6C70 FAM149B1 ZIM2 MUC12 MED23 VWF TBX4 POTEI PLCG2 PITPNM1 MUC19 ELAVL3 KDM7A NCKIPSD TBX6 FPGT-TNNI3K SUSD2 ZDHHC11B DGKQ TAOK2 NAPSA HNRNPL PLA2G7 VWA7 SIRPA PP2D1 PRR14L DMKN SIX5 RDH12 TMEM63B NPIPA5 HLA-DQB2 AGRN AFAP1L2 EMILIN2 STK31 ATL3 DUOX2 NPIPB11 ANKRD36C MPP7 DMTF1 HIVEP3 OR4X1 KIAA1755 POLR2L MUC20 AKR1E2 POTEJ IER5 HOXC12 GPRIN2 ZNF429 SCNN1D ICOSLG USP1 OPTC HIRA POGZ CCDC154 USP20 OTUD7A SERPINE2 ZNF594 C9orf85 KCNK6 KIAA0040 ATOH8 OR4K14 RAD23B MLLT1 KPRP AGAP3 CR2 MRI1 CELSR1 PRAMEF11 GOLGA8N SEC14L5 LSAMP CPPED1 MGAM2 NACC2 PUS10 TVP23C ZSCAN2 RGS6 ANKRD36 ZNF839 PLCZ1 BPIFB4 ZFYVE16 C8A ASPG COL1A2 SLC25A19 PCDHB14 OR6B1 SLC49A4 HDAC10 ATF4 NPIPB13 VPS13B CACNA1A
